Source: Rummagene, which extracts columns of genes from supplementary tables. Genes are given as human symbols even where the study used another organism, and not in the table's order.

Genes (58): MMRN1 MDH1 MMP9 C1QC LPA C1S CD44 LAMP1 ROBO4 QSOX1 IL1R2 F13A1 DSG2 FN1 AMBP PROZ COMP CFB PEPD GPNMB PROS1 FGFR1 THRB MMP2 C1QB GP5 MGP APOA2 IGFBP3 DPP4 APOC1 ACAA1 ALDOB HABP2 PEBP4 MYG1 C1QA TYRP1 LDHB SERPINA3 EFEMP1 FBLN1 NCAM1 LRP1 APOE NCAM2 JCHAIN BLVRB HSPA5 CA2 C1R CR2 CADM1 INHBC ALCAM HBA1 S100A6 PPIA
Column: 41598_2018_34858_MOESM6_ESM.xlsx-Sheet1-Unnamed_2
Caption: 2 to 6 years of postsurgical patient treatment (PPT) by using survivalROC22,23 (Supplementary Table **S5**)  Supplementary Table S5

Genes (162): LAMP2 S100A6 HSPA5 BST1 ATF6 OTC HBA1 PEPC P4HB CHGB RECK NPR1 ATF6B CSF1 CDH11 CNTN1 NCAM1 LDHB CNTFR MLF1 NCKAP1 PPIC PEBP4 FGFR1 APOA2 ICAM1 THBS3 PSMD9 MAPK3 JCHAIN LAMP1 MRC1 NECTIN3 BLVRB EXT1 GPNMB LRP1 FBLN2 PPIA PIMREG LMAN1 GP5 MERTK WDR44 MGP DSG2 EFEMP1 AMBP ANXA1 ANXA3 TIMP1 C1R MYOC EPHB4 OLA1 APOC1 MET OSCAR LPA THRB PTPRM PCSK9 SERPINF1 MMP9 MMP2 C1S MDH1 ERN1 COMP CADM1 VCAN FABP4 CCS LAMA2 NRP2 MSH2 NTRK2 KITLG DPP4 DPP3 INHBC TYRP1 MMP14 CALR PROS1 AHCY FBLN1 ALDOB ITLN1 SERPINA3 QSOX1 FBLN5 EFEMP2 FABP5 TFRC LTBP1 CFHR4 C1QC WDR1 LIMS1 PTPRS PGK1 DNER NECTIN2 FN1 L1CAM IGFBP3 APOE AXL ACAA1 PZP CA2 LDLR AOC3 TNFAIP6 ROBO4 GOLM1 NELL2 RELN C1QB MMRN1 CD55 OSMR NCAM2 NRCAM SPON1 TNC SERPINE1 MYH9 IL1R2 CETP CFB APEH FCN1 ALCAM KIT CR2 MYG1 F13A1 GRN CAMP DLD CD99 DSC2 MSLN INHBE C1QA EEF2 PROZ BMP1 GPT EPHA4 CD44 HABP2 LIPE HEXB REG3A DSC3 CYB5A MNDA PEPD PIGR
Column: 41598_2018_34858_MOESM2_ESM.xlsx-Supplemental_Table_1-Unnamed_1
Caption: spectrometry17. To improve dynamic detection of serum proteome, we adopted two independent sample preparations, MAR**S1**  Supplementary Table S1

Genes (79): LRG1 MMP9 HBA1 PPIA FN1 ALCAM F13A1 EFEMP1 INHBC LDHB C1S CADM1 HSPA5 DPP4 IL1R2 SERPINF1 FBLN1 MDH1 HABP2 FGFR1 LIPE MYG1 AZGP1 AGT APOB COMP CP MMRN1 C4B GPNMB ROBO4 CFH SERPINF2 BST1 APOA4 PROZ HRG CR2 APOH CFB PEPD ACAA1 C1QC QSOX1 NCAM1 JCHAIN DSG2 HPX SELENOP AOC3 MGP AHSG CLU LPA SERPINA3 ITIH1 MMP2 NCAM2 THRB APOA2 PROS1 C1QA APOC1 GP5 ALDOB CA2 PEBP4 C1QB AMBP IGFBP3 S100A6 TYRP1 LRP1 CD44 BLVRB KNG1 C1R APOE LAMP1
Column: 41598_2018_34858_MOESM4_ESM.xlsx-All-Unnamed_2
Caption: more than five samples, the peptide was excluded from further data analysis (Supplementary Table **S3**)  Supplementary Table S3

Genes (11): MYG1 IL1R2 LDHB ROBO4 ID1 LAMP1 ALCAM ACAA1 CA2 DPP4 CADM1
Column: 41598_2018_Article_34858.nxml--MD_panel
Caption: we constructed SEPROGADIC - AT selection module for both MD and ND panels (Table **3**)  Information of SEPROGADIC-AT selection modules in two independent panelsIDC1QAC1QBC1QCFINCTHRBVTDB

Genes (6): C1QA FN1 ID1 THRB C1QC C1QB
Column: 41598_2018_Article_34858.nxml--Unnamed_4
Caption: we constructed SEPROGADIC - AT selection module for both MD and ND panels (Table **3**)  Information of SEPROGADIC-AT selection modules in two independent panelsIDC1QAC1QBC1QCFINCTHRBVTDB

Paper: PMC6237900
